Paper: PMC7854868
Source: Rummagene, which extracts columns of genes from supplementary tables. Genes are given as human symbols even where the study used another organism, and not in the table's order.

Column: v1.xml-Table_3-Overlapped_Gene_Name
Genes (14): GFI1, RARA, AHRR, ATP9A, GPR55, CPOX, PRSS23, PTK2, MIDEAS, NCF4, GPR15, CLDND1, MTSS1, LRRN3
